Paper: PMC10040717
Gene lists read by software from the paper's tables and supplementary files (Rummagene). Names were converted to human gene symbols, whatever the organism studied; row order is not kept.

Column: main.nxml--gene
Caption: the AUC value between 0.5 and 0.7 indicates moderate diagnostic efficiency. As shown in **Table 2**  Diagnostic value of co-DEGs in AD, T2DM, MDDSMC4CDC27HNF1ARHODCUX1PDLIM5TTR
Genes (7): CDC27, CUX1, HNF1A, PDLIM5, RHOD, SMC4, TTR
